Gene lists read by software from the paper's tables and supplementary files (Rummagene). Names were converted to human gene symbols, whatever the organism studied; row order is not kept.

Genes (86): GSTK1 GSTA4 ALOX5AP IDH1 GPX8 GSTM2 GGH SRM GSTA1 PTGES GCLM ODC1 NFE2L1 AKR1A1 LAP3 RRM2 RRM1 GLUD1 GSS SOD1 TXNDC12 GSTT2 GLRX2 MGST1 PGD GSTM3 GGTLC1 CHAC1 MGST2 GSR ALDH5A1 MGST3 PARK7 GLS2 KYAT3 IDH2 SLC3A2 OPLAH GSTT4 ESD GSTA3 CHAC2 G6PD GSTM5 LOC102724197 GPX4 GSTT1 GSTM1 KYAT1 GGT6 GPX2 GSTA2 GCLC GSTP1 GGCT GGT5 SLC7A11 GSTZ1 GPX3 GLO1 ANPEP GGT7 GPX7 GSTT2B NAT8 RRM2B GLUD2 CTNS GSTM4 SMS CNDP2 GPX1 GSTO1 GGTLC2 DPEP1 CLIC2 PRDX6 GPX5 GLS MMACHC ETHE1 HPGDS GPX6 GSTO2 GSTA5 GGT1
Column: 41698_2025_1090_MOESM2_ESM.xlsx-Gene_Signatures-Unnamed_1

Genes (59): COQ9 SP1 PRKAA1 APOB EBP MBTPS1 GGPS1 TM7SF2 LSS SQLE NFYA ACACA DHCR7 COQ6 COQ4 FDPS SREBF2 ABCG1 NFYB ERLIN1 ERLIN2 PLPP6 GPAM PDSS2 ELOVL6 SCAP APOE LBR COQ8B IDI1 MVK HMGCR RAN PMVK ACACB SCD COQ8A HMGCS1 CYP51A1 COQ2 ARV1 HSD17B7 MBTPS2 FGF1 DHCR24 NFYC FDFT1 SEC14L2 SREBF1 KPNB1 SOD1 ACAT2 FASN MVD PDSS1 NSDHL MSMO1 SC5D POR
Column: 41698_2025_1090_MOESM2_ESM.xlsx-Gene_Signatures-Unnamed_2

Genes (9): TXNDC2 TXNRD2 TXNL1 PRDX3 SELENOT NXN TXN TXN2 TXNDC17
Column: 41698_2025_1090_MOESM2_ESM.xlsx-Gene_Signatures-Unnamed_3

Genes (308): TRIM17 UFC1 TECPR2 TOLLIP STAM2 TGFBRAP1 HERC1 TEX264 SNAP29 WDR24 AMBRA1 SEC16B ATG16L1 RIPK2 EVA1A BECN2 SPATA33 RAB7A WIPI2 VPS39 CISD2 RNF166 ATM TFEB WIPI1 PINK1 CHMP1B FIS1 STING1 TRIM5 SNX18 ITGB4 SMURF1 TRAPPC8 UBXN2A IFI16 STBD1 MAP1LC3B2 RAB19 STAM RUBCN AUP1 RAB8A MTM1 WDFY4 STK11 BNIP3 ATG16L2 CHMP5 PIK3R4 PIP4K2B CALR HSP90AA1 VPS41 TBC1D25 ELAPOR1 LRRK2 LGALS8 ATP2A2 PLAA ULK2 RUBCNL CHMP2A ZFYVE1 PIK3C2B CHMP3 OGT UFM1 WDR47 TMEM74 ANXA7 VPS37A UBQLN1 S100A8 TMEM150B RETREG3 SH3GLB1 CLN3 RNF185 VPS25 SPG11 ATG3 MAP1LC3A SNF8 VPS18 ABL1 CHMP4C TP53INP1 CALM1 RGS19 VIPAS39 CALCOCO2 VPS37D SLC25A46 MTMR3 NPC1 LRSAM1 SQSTM1 HDAC10 VMP1 WDR81 MOAP1 ATG4A TCIRG1 PTPN22 GPR137 FBXO7 UBXN6 VPS36 CHMP2B VPS33B RAB39B PRKAA1 LRBA ATG14 STUB1 SNX7 ZKSCAN3 TGFB1 UFL1 USP10 UVRAG ATG2A TECPR1 MARK2 RETREG2 WDFY3 TMEM39A TOM1 RAB35 BAG3 LIX1L NOD1 RAB43 TAFAZZIN RAB23 VTI1A TMEM41B SIRT2 DEPP1 ATP13A2 DDRGK1 ATG12 MFN2 UBQLN4 CD84 LAMP2 PHB2 PHF23 UBA5 FUNDC2 VPS33A BECN1 ARSB EI24 DRD2 PSEN1 CLTC VTA1 SPATA18 PRKAA2 GRAMD1A TRAPPC4 PGAM5 VPS37B OPTN GPR137B ARFIP2 UBQLN2 SRPX ATG10 MTOR WDR45 MCOLN1 ILRUN LIX1 RAB1B GABARAP DAP VCP HGS UBXN2B DRD3 ATG13 PACS2 ATG101 RAB39A ATG9B NBR1 EPG5 SMCR8 SUPT20H YOD1 AP4M1 ARL8B CHMP6 TMEM59 IRGM TSG101 RAB24 USP13 VPS4A GABARAPL1 RAB1A ATG7 MFSD8 ZFYVE26 MAP1LC3C CTSD CHMP4B ULK3 KLHL3 RAB12 NRBF2 XBP1 WDR41 IRF8 CHMP7 TP53INP2 RETREG1 VPS51 MAPK3 HSPA8 ATG4C PLEKHM1 TP53 MAP1S CLU TM9SF1 CHMP4A VPS37C DRAM2 SNX30 TBC1D14 VPS16 RNF41 ATG5 TBC1D17 S100A9 STX17 STX12 FOXO1 NOD2 DRAM1 SYNPO2 PIK3C3 MAP1LC3B SNX14 STK3 ACBD5 VAMP7 RNF213 TMBIM6 PRKN HMOX1 UMOD FNBP1L GABARAPL2 VHL PARK7 VPS4B SEC16A FUNDC1 CTSK CLEC16A BCAS3 EMC6 TIGAR ATG4B VTI1B VPS28 TMEM208 PEX5 PIP4K2A PEX2 MVB12A CHMP1A VPS13A FBXL4 SNAPIN SBF2 VPS11 VAMP8 ATG2B PIK3CB HAP1 ATG9A TBC1D5 RUFY4 CRY1 RB1CC1 NSFL1C RIMOC1 NHLRC1 ATG4D SYT11 MTMR14 WDR45B RAB33B GBA1 HMGB1 ULK1 GAA RMC1 HDAC6 USP30 SRC PJVK
Column: 41698_2025_1090_MOESM2_ESM.xlsx-Gene_Signatures-Unnamed_4

Genes (28): HSPB1 TFRC FTH1 TFR2 FTL SLC39A8 MMGT1 SLC25A28 STEAP3 ACO1 HMOX1 PCBP1 TF PCBP2 IREB2 TTYH1 MZF1 NCOA4 ATP7A SLC39A14 NFE2L2 SLC11A2 HPX SLC40A1 SLC25A37 PICALM MT2A MCOLN1
Column: 41698_2025_1090_MOESM2_ESM.xlsx-Gene_Signatures-Unnamed_5

Genes (11): MT3 MT1B MT1M MT1E MT1X MT1F MT1A MT4 MT2A MT1G MT1H
Column: 41698_2025_1090_MOESM2_ESM.xlsx-Gene_Signatures-Unnamed_6

Genes (293): ASTN1 MTSS1 PCSK2 MCF2L FKBP1B CABYR ALCAM RNF14 KLHL29 GCH1 KIDINS220 RUFY3 PCSK1 AUTS2 LRRC4 APC2 PPP1R12B CPEB4 VAT1L ASTN2 FAM131B CYFIP2 INA HPCAL4 GCGR TH EFNA5 GRB10 PAM LMO1 RAB11FIP4 ZSWIM6 SPTAN1 DAPK1 NCOA7 SYT11 ATP1B1 PTS KLF13 TTC39A ERC2 DIRAS2 DSEL MAPK4 TMEM151B CRMP1 DDC ARHGAP36 TFAP2B ARHGEF11 BASP1 FRY PAK3 NDRG4 SYT13 DPP6 KRT19 CACNA2D3 MAPK8IP2 RAD51D TUBA1A KLC1 PEG3 GABBR1 PCLO GDI1 CNTN1 PRKCB ENO2 PKIA MAPT DPYSL3 FAM171B TUBB2A CACNG4 MDGA1 KCNK10 GFRA3 MCAM ABLIM3 KIF5C PTPRD CTNNA2 ARHGEF7 BOK VAMP2 SRGAP3 CLIP2 NRCAM ANKS1A SPHKAP SESN3 C1QTNF2 STRIP1 CELF2 SYT2 HID1 ZNF608 GNAO1 GLG1 TPPP MYO5A FZD3 HRK APBA2 MYT1L TMEM255A CELF5 ANK3 ACOT7 NRG1 GNB1 DKK3 SYN3 GAP43 SNAP25 CADPS PGM2L1 CASP3 TMEM132C PIK3R1 PHYHIPL R3HDM2 PCSK1N ATAT1 SVOP SCG3 SYNGR1 ATP6V0A1 RERE TUB SEMA6C SORBS2 FAM174B CELF4 REEP1 CCND1 ZFHX3 ZCCHC12 VSTM2A NCAM1 CD200 GRIA2 TUBA4A DCC MLLT11 SDK1 KLHDC8A ELAVL3 PTBP2 STMN2 CLASP2 MMP15 POU4F2 MEAF6 PTHLH HS6ST3 YPEL4 CNST SLC37A1 NDRG1 KIF5A CYTH1 SYT17 ALPK3 KIRREL3 CADM1 TFEB MAP1LC3B AKAP6 CNKSR2 PPP2R2B PTPRM EBF1 DNER THSD7A ACHE SLITRK1 TRIM36 PID1 SCG2 TMSB4X PTCHD1 CNTNAP2 L1CAM CHRNA3 MANEAL MAP6 BRSK2 EPHA5 TMEM130 DPYSL2 ZFPM2 ANKRD12 SYNGR3 PRPH SORCS1 TUBB2B ING4 ELAVL2 RAB6B SGIP1 APMAP BICD1 CPNE4 FAM120B ANKRD46 SOBP KCTD1 TLN2 TSPAN13 NALCN SPOCK3 SPOCK2 VSTM2L SPRN BCL2 RIMS3 LBH MAP1LC3A RGS7 ATP6V1B2 LIFR RNF152 ARPP21 HMX1 CAMK2B FAM3C DBH TBC1D24 CADM3 LHFPL4 RHOU PSD2 ARHGEF10L TTC9 TNFRSF9 ATP9A OTUD1 TMEM59L TBC1D9 DNM1 WIPF2 SRRM4 FMN1 SRRM3 SNAP91 VPS13D DOC2B NALF1 PNMA2 CYB561 DCLK1 RGS17 HECTD4 SHC2 FAM184A CD44 ZNF91 STXBP1 PTPRH TAX1BP1 TRIM62 KCNH1 KCNMA1 PLXNC1 GDPD5 AGAP2 BMPER CHD5 DNAJB2 EXOC4 PTPRN2 CALCOCO1 RND3 RBMS3 GPR158 EIF1B LONRF2 TSHZ2 SCN3B SCN3A PMP22 STMN4 ANK1 SHANK1 CTNND2 MYC UNC5A KIAA0930 TUBB4A MAP1B VAT1
Column: 41698_2025_1090_MOESM2_ESM.xlsx-Gene_Signatures-Unnamed_8

Genes (149): FANCI L3MBTL3 CRTAP KDELR2 POLQ BMS1 SEMA5A CENPP MFSD2A PIAS2 CRB1 WRN TBX2 INTU DNAH11 DESI2 PTPN13 PDGFRA RBBP8 SSR1 L2HGDH SLC19A1 MED12L PRDM5 SHQ1 MANF RPL29 BAZ1A FAM13A CENPE PFKFB3 WDHD1 TGIF2 CFAP92 SCN11A PPAT SHMT1 RNASEH2B CABLES1 CCDC150 PTRHD1 P4HA1 LMO3 PTBP1 LIF SSR3 RPL36 OTOA SIX4 INTS2 IPO11 EIF2D FANCM CRABP2 ABCC4 MYB CPSF2 LGR5 FGFR1 NUBPL GULP1 KNTC1 STRIP2 SPECC1 BRCA2 BUB1 RET GLDC DDX20 ATP2B1 SERPINF1 CMC2 MAB21L2 FOXC1 ZNF519 G2E3 DNAH7 ETV4 BRIP1 BMP5 PDIA6 RPL36AL JAM3 CSRP2 SMO TTLL5 B3GALNT2 SOX9 FLNC ANKRD45 WDR35 ANAPC1 ARMC9 NTRK2 ANTXR2 PRIM2 DNAH14 KIF6 SCARB1 CHEK2 FAM120A GINS1 SHROOM3 PRRC1 NUP155 LMAN1 KIF14 ASPM XPNPEP3 NEDD1 PRDX4 DEPDC1 PRDX6 CRABP1 PLOD2 METTL21A GID4 IDE NUP37 ATAD2 WDR3 ACSM3 SMAD3 ADAMTS3 PTGFRN UTP20 CEP152 KIAA0586 GRPEL1 GALNT2 ADAMTS20 NUP93 PINX1 PRSS21 RAD51B KIF15 RFC3 BRCA1 COL11A1 ERLIN1 ESCO2 EIF3B PPIF FANCD2 MCCC2 ARMC3 GEMIN5 OSTC DPY19L3
Column: 41698_2025_1090_MOESM2_ESM.xlsx-Gene_Signatures-Unnamed_9

Genes (583): LRRN3 ATP1B3 TRPM3 LSAMP IER2 ITGA8 DDIT4 VSTM2A FOSL2 RPS15 MZT2B UBB CTSB NCAM2 BMPR1B RPL38 GPR158 EGR1 DNAJB1 GRM8 H1-2 ANKRD30BL NACA TMTC1 SNCG GABRG3 RPL18 CADPS CALM1 LRRC4C KCND2 ZNF331 PAPPA ERBB4 RPL23A APOO RPL8 HSPB1 SHISA9 CCDC85A TUBB4B MAP7 RPL19 PTPRN BAG3 YWHAG UBA52 NNAT AKAP12 CNGB1 KIRREL3 RGS4 DCC GEM TENM2 PSAP EYS KLHL13 STMN1 RPS5 MLLT11 GRID2 RPS12 RPL35A RPS6 BASP1 MYRIP VEGFA JUNB PGAM1 KIF5C RPL5 HSPA8 SEMA6D GPC6 NR3C2 ABHD3 KHDRBS3 CNBD1 TSHZ2 SLC9A9 ADGRL2 HSPA6 ENOX1 RPS9 TUBB2B SRPX2 CEBPB GRM7 SPOCK2 RGS7 MGAM ZEB2 PCLO EPB41L3 TXNRD1 PCDH7 PHOX2A YWHAB SOX5 WDR49 RPL6 SOX4 PLXNA4 EPHA5 CACNA1C CEBPD TMEM35A JPT1 TMEM132C RPL29 ROBO1 DYNLL1 ATP1B1 MEGF11 GADD45G TIMP2 RPS2 PXDNL HLA-A SYT1 DOK6 S100A6 EEF1A2 GALNT13 CCND1 RPL37A SLC18A1 FGF13 HRK AHNAK RPL21 RPL35 JUN CFL1 RPS3A STMN2 RYR2 EPHA6 MARCKSL1 NEFH RPL13 KIF5A ARPP21 CFAP61 VAT1L NTRK3 PEBP1 KAZN RPS19 NES FHIT RPS13 CHCHD2 CCSER1 AGBL1 CALY SESN2 DGKB NFE2L3 CCBE1 PCSK1N TRMT9B ALK ELAVL2 THSD7A ACHE SERINC1 ODC1 SOX6 LUZP2 STPG2 SCD PPP2R2B SGK1 TSPAN7 ENO2 CSMD2 CD24 EEF2 LHFPL3 BACH2 PGM2L1 DPP10 ATP2B4 ARHGEF28 MT-ND4L TRHDE CLSTN2 RPL10A NXPH1 CDH10 PTCHD4 SAT1 RPSA DLK1 RPL36AL RPLP1 DEPP1 ATP6V0B RPLP2 ST6GALNAC3 BHLHE40 MARCKS CALN1 ECEL1 CNKSR2 UCHL1 TMEM232 KCNIP1 IER5 SDK1 SCG2 RPL11 THRB NELL2 NDRG4 DLGAP1 CDKN1C SUGCT RNF187 H2AC6 GPC5 DDIT3 ADM HSPA5 ZFP36L2 HSPH1 SYTL4 PDE4B SELENOW EML6 CREB5 ARHGAP10 ZNF804A PKM CHRNA3 GMDS RGS5 EEF1B2 RPL12 PRKN NYAP2 FOS TPI1 EFNA5 COX4I1 TUBA1A RPS29 HSP90AA1 OLFM1 MT-ND4 PRKG1 VAT1 IDI1 ARC RPL13A ELMO1 RPL3 NFIB TAFA1 RACK1 SPON1 RPL10 RPL7A KLHL29 SLC44A5 H1-10 CLU PDLIM3 CITED2 RPL7 ASIC2 UBC MT-ND2 RAB3C THY1 STK33 DBH UQCRB GADD45B RPL28 ACTG1 DSCAM KLF6 NSG1 MAOA SLCO3A1 RPS11 PCBP1 DSEL IQCJ-SCHIP1 CDKN2D FASN ANKFN1 ELAVL4 CYCS MEIS2 NPAS4 PLCB1 MT-CYB CST3 FOSB CHGB PAM NLGN1 ROBO2 STMN4 TUBB EYA4 LHFPL6 TXNIP STAC H3-3B TMSB10 CDK6 ITGBL1 PDE4D RAB3B MDK SLIT3 GNAS IL12RB2 AGBL4 HSPA1B YBX1 ST6GALNAC5 UNC5D RPLP0 AFF3 RPS25 RHOB DMD ZBTB7C CAMKMT SERF2 FRMD4A SESN3 SRP14 RPS27A RASD1 ARHGAP36 RPL14 ZFPM2 HECW2 NEBL GRIP1 NEFL PCDH9 PLCL1 SLIT2 JUND HSP90AB1 LRP1B PRPH SOD1 RALYL DUSP1 CNTNAP5 B2M CORIN ID2 ZNF385D BEX1 RASGEF1B NR4A1 MT-ND5 MMP16 TUBA1B SPOCK1 ACTB SHISA6 PRNP HS6ST2 EYA1 IFI6 NDRG1 PAG1 IL1RAPL1 ADAMTS12 NTRK2 PTPRT TUBB2A MT-ATP8 RBFOX1 PEG10 RAMP1 PRKCB DPYD CYB561 NEDD4L SCN3B MRFAP1 TPT1 PHOX2B TOX GRIA1 XYLT1 KCNQ3 TMEFF2 RPL27 EPAS1 ADGRB3 RPS7 ID1 SARAF OPRM1 KIF1A RPL34 CNTN1 RPS8 CNTNAP4 PRICKLE1 PLEKHA7 RPS15A TENT5A CACNA2D3 ITPR2 LRRC7 MT-CO1 PARD3B RPL30 INA PRDX5 RPL32 MT-ND3 FAU MT-CO2 MT-CO3 RGS2 PTPRG SFRP1 DYNLL2 RPL27A OXR1 HDAC9 ATF3 MDGA2 CAMK2N1 MGAT5 ADCY8 FTH1 YWHAH NRCAM ANO4 LPP NEFM ATRNL1 TENM3 MAP1B NRG3 OSBPL3 RPS4X MAPK4 MAFB ABCB1 ARHGDIA RPL36 PTPRM CHRNA7 IGFBP5 NRP1 DUSP10 TMTC2 KCNH7 SEZ6L KCNB2 PFDN5 SLC8A1 ATP5F1E RPS18 GAPDH RPS23 DPYSL3 RPS3 NSG2 RPS16 PRKCA NEGR1 CDH8 DHFR KCNQ5 RPS24 RPL4 PLD5 CNTNAP2 H1-0 USH2A BAIAP2L1 RPL15 PRUNE2 CARMIL1 ANKS1B PTCHD1 CSMD1 NAV3 PHLDA1 DLGAP2 ALCAM FTL COL21A1 RPL41 CNTN3 FMN1 TFAP2B GADD45A ZFHX4 SORCS1 TOMM7 DAB1 CPNE8 DYNC1I1 CACNB2 HSPA1A RPS27 BTG2 MT-ATP6 CLIC1 CD44 KCTD16 KCNMB2 CALM3 FGF14 PTPRD GABRB1 HRH1 EIF1 MT-ND1 SYT4 DACH1 RPL23 IDS DPP6 OOEP CAMK4 MAST4 PMP22 CADM2 CHRM3 UNC5C CHGA PIK3R1 NREP TMX4 MAMDC2 PEX5L NR4A3 PMAIP1 PLCG2 SLC25A6 VSNL1 PTMA LURAP1L DLG2 PCDH15 MT-ND6 CDKN1A TMSB4X NCKAP5 HS3ST5 CDH18 CKB EEF1A1 CHRM2 THSD4 IER3 SOCS3 RPS20 GRIA4 PTMS MAP1A LMNA CNTN5 ELL2 MACROD2 RPS14 GCH1 EBF1 NPY GAP43 HINT1 CEP112 ZFP36
Column: 41698_2025_1090_MOESM2_ESM.xlsx-Gene_Signatures-Unnamed_10

Genes (260): ADGRB3 PTPRE EPB41L2 VIM UACA MGP DOCK8 PLEKHG1 LPP CCDC80 FLI1 C1QC RELN DCN SELENOP IL1RAPL2 THBS1 IKZF1 PDLIM1 B2M RGCC ITGA1 FSTL1 NIBAN1 NRXN3 S100A4 SAMD12 AOAH COL5A1 ADAMTS9 FGL2 CD86 IL32 CST3 NAALADL2 C1QA ZNF536 COL1A1 LGALS1 TNC SRGN CFH IGFBP5 DISC1 SAMSN1 TNFAIP3 CYP7B1 COL4A1 IGFBP4 CD68 NID1 ID3 C1QB TINAGL1 ETS1 ARHGAP15 HES1 TM4SF1 CDH19 FTH1 SAMD5 EDNRA ITGA4 TMSB4X HYCC1 RHOH TPT1 SIPA1L2 S100A11 COL18A1 CYTIP COL3A1 ACTA2 MFGE8 PLP1 ARHGAP24 RGS1 SH3BGRL3 LAPTM5 HSPG2 PDGFRB MYL9 INPP5D LTB SH3RF3 CTSB NAV2 ADGRF5 PLXDC2 FOXO1 NTM IL1RAPL1 GULP1 NKAIN3 CHL1 PLAT GYPC PRKD1 KLF2 POSTN NPC2 CXCR4 FRMD4A HLA-DPB1 KIRREL3 FNDC3B GLIS3 TAGLN XKR4 QKI GPNMB ITGAX SPARC MRC1 USP53 SYK KIAA1217 MT2A SPARCL1 CD74 GNG11 MSRB3 CCL2 RAI14 SPP1 TANC1 NR2F2 SLC2A3 F2R ADAMTSL1 MAML2 PSAP LRMDA MYO1E DOCK2 PRRX1 TYROBP TGFBR2 PFN1 PRKG1 IL1RAP TGFBI ZFP36L2 SEMA3C PECAM1 OLFML2A CTSC APOC1 SAT1 HLA-DQA1 PRSS23 THBS2 COL15A1 TFPI HLA-A HLA-DRB1 SERPINE1 ANXA1 IGFBP7 CSF3R DOCK5 PTPRC ALDH1A3 ANXA2 GALNT17 SERPINH1 COTL1 COL12A1 HLA-DRA EPS8 KCNS3 CD52 HLA-C IFITM3 PTPRZ1 HLA-E COL8A1 CCN2 HMCN1 STARD13 ARHGAP18 UBASH3B ACTB C7 ZFP36 VCAN CHST9 INHBA BIRC3 CRISPLD2 COL6A2 YBX3 FTL S100A10 MSR1 VCAM1 BGN SORCS1 MEF2C FYB1 SPRY1 GSTP1 HLA-B SASH1 COL4A2 COL6A3 ZFP36L1 ALDH1A1 LYZ SULF1 TIMP1 PARD3B SLC35F1 EDIL3 FN1 CRIM1 INSC COL5A2 APOE COBL KCTD12 CD93 LUM SLC1A3 FIGN RBM47 EGFR CCN1 CAV1 PDGFC ARHGAP42 MS4A6A NFIA AHNAK PAPPA LHFPL6 HLA-DPA1 RNF144B SH3BGRL SNTB1 UTRN EMP1 LYN CEBPD HMOX1 CEBPB LARGE1 CNKSR3 ADAMTS1 TGM2 CAVIN1 MAFB ZEB2 DMD IFITM2 IL7R IL1R1 COL1A2 DOCK1 VWA1
Column: 41698_2025_1090_MOESM2_ESM.xlsx-Gene_Signatures-Unnamed_11

Genes (96): CKAP2L NCAPG NCAPH FOXN4 PIF1 KIF4A CDKN3 MIS18BP1 KIF11 MXD3 HMMR TACC3 CEP128 DEPDC1 TOP2A RAD51AP1 ATAD2 CDC25C BIRC5 KIF15 KIFC1 MAD2L1 NUF2 RFC3 ESCO2 MYBL2 TTK MKI67 KIF20B CDK1 BLM GTSE1 BRIP1 CENPK HMGB2 DLGAP5 DEPDC1B TROAP APOLD1 NCAPG2 AURKB ECT2 FANCI IQGAP3 CENPE EZH2 SPC25 DTL KIF23 CEP152 BUB1 MELK CIT NEK2 BRCA2 PRC1 SMC4 ASPM AURKA ARHGAP11A KIF2C PIMREG CKAP2 SGO2 KIF20A PBK PTTG1 ANLN RTKN2 KPNA2 NOSTRIN NEIL3 PARPBP TPX2 PRR11 KIF14 NUSAP1 UBE2C CCNB1 DIAPH3 BUB1B POLQ GAS2L3 KIF18B NDC80 KIF18A EXO1 RACGAP1 CEP55 SGO1 CENPF CIP2A TYMS SYNE2 CDCA2 KNL1
Column: 41698_2025_1090_MOESM2_ESM.xlsx-Gene_Signatures-Unnamed_12

Genes (358): GATA2 KIF5C AKAP1 KLF13 POLB BEX1 MYO5A PRSS12 MCM2 UBE2C PARP6 DPYSL2 ADGRB3 NEFL KIF1A DNER NRCAM LRRTM2 BEX2 CHGB SCG3 NRSN1 UNC79 PKIA QDPR ACVR1B RPS6KA2 GLDC PHOX2A DTD1 DCX SNAP25 NPY GGH CENPU PHF21B CHGA KIF21A SIX3 SEPTIN3 MAPT ANKRD46 KLHL13 NPTX2 KLC1 TIAM1 SYT4 RALGDS RRM2 CRH SLIT1 TUB TUBB2B MARCHF11 SV2C NELFCD BMP7 ICA1 CERK ANP32A DBH SERP2 POPDC3 CDCA5 RAB33A CXCR4 PDK1 OLA1 GMNN BIRC5 NEFM KLF7 RIMBP2 MAP1B FKBP1B MAP6 CDKN3 REC8 RFC4 AP1S2 PRPH IGFBPL1 CEP44 INA ZNF24 MMD TMTC4 DDC ASCL1 DNAJC9 DLK1 JPT1 NET1 PPP1R9A SYT1 RBBP8 TTC8 NUSAP1 LYN EIF1B FSD1 NUDT11 PEG3 TDG NALF1 SCAMP5 ATP6V0E2 PHPT1 DACH1 MAP2 HAND1 MAPK8 INO80C SATB1 MSH6 IGSF3 ARL6IP1 IRS2 TMEM178B ADAM22 MXI1 HK2 CKB TBC1D30 TOX2 TUBB2A CYGB NARS2 PNMA2 H1-10 FBXO8 STRA6 TACC2 AGTPBP1 GRK3 RNF144A GLCCI1 CCP110 GNG4 RAB6B ENO2 NMNAT2 GAL RNF150 GNB1 INSM1 ENDOG CCNI CDC42EP3 FABP6 MAGI3 SLC10A4 ANK2 EYA1 FIGNL1 NSG1 HNRNPA0 GDAP1L1 TBPL1 ZNF512 ATCAY INSM2 SHD ZNF711 SLC35G2 PRC1 CADM1 TCEAL7 NCAN CELF2 PRSS3 FEV UCP2 LSM3 CCSAP ZNF704 MCM7 KIDINS220 CHRNA3 NELL2 SBK1 AUTS2 ASRGL1 RTN2 LSM4 AHSA1 NAP1L5 ABCA3 NAPB GPR22 ZNF536 FAM163A GDAP1 PPP2R3C FAM169A FHOD3 CENPV PBK CAMSAP1 ISL1 CCDC167 RNF157 ARHGEF7 PRCD KNSTRN EML6 PPM1E DUSP4 STMN2 ALK TUBB3 SNAP91 MYBL2 TMOD2 GCH1 CACNA1B MCM6 FAM171B ELAVL4 DIABLO KIF15 KDM1A GRIA2 DNAJC6 GATA3 CLASP2 ABCB1 DKK1 THSD7A UBE2T EML4 ABLIM1 ELAVL3 FAM167A GAP43 HES6 ATL1 FOXO3 RUFY3 TMEM97 DPYSL5 ZNF738 DDX39A RET KIF2A TENM4 LIN28B SCN3A AKAP12 SYNPO2 NOL4 SETD7 GLRX TMEM108 RUNDC3B ZNF195 MANEAL ADCYAP1R1 PRIM1 NBEA CRMP1 TFAP2B FZD3 HS6ST2 CCND1 GRB10 RBMS3 TAGLN3 CYFIP2 ELAVL2 ARK2C NCOA7 SLIT3 NANOS1 NFIL3 GDPD1 CSE1L CXADR CDKN2C RNFT2 OLFM1 SOX11 TRAP1 CD200 HMGA1 ACOT7 ESRRG ATP6V1B2 BMPR1B DNAJB1 ACTL6B ST3GAL6 RBP1 TMOD1 STMN4 CACNA2D2 TSPAN7 PIK3R1 FKBP4 ZNF91 NSG2 TUBB4B GGCT CHML PHYHIPL ZNF22 RIMS3 MRPL48 ZWILCH SINHCAF FOXM1 TH RTN1 REEP1 SCG2 HEY1 SHC3 GABRB3 VRK1 FAXC RGS5 SEPTIN6 NNAT NUF2 CRACD NGRN EVL RUNDC3A MSI2 PTS RGS17 NCAM1 FAM107B PLPPR5 PBX3 DPYSL3 GDI1 GPR27 LMO3 DAPK1 NCS1 MYRIP PHOX2B CETN3 SEC11C L1CAM CLGN RANBP1 FBLL1 BEND4 EXOC5 LEPROTL1 MTCL1 EEF1A2 KLHL23 STXBP1 MYEF2 TSPAN13
Column: 41698_2025_1090_MOESM2_ESM.xlsx-Gene_Signatures-Unnamed_13

Genes (478): COL4A1 REST TWSG1 MICAL2 SNAI2 PLEKHA2 SHROOM3 SPARC NANS EPHA3 INSIG1 H2AC6 SASH1 ENAH GPX8 NBR1 DPY19L1 PRDM6 CAPN2 SPRY4 NEK7 HES1 HIBADH RHOC ATP8B2 SFT2D2 PXDC1 LTBP1 MGST1 COPA P4HA1 ADAMTS5 CYBRD1 PLXDC2 ALDH1A3 GPR137B PTPRG LAMB1 EGR3 COL12A1 PEAK1 PDGFC TIMP1 ATXN1 EFEMP2 LAMP1 NR3C1 STAT3 TM9SF2 KLF10 COL5A1 JAM3 CPED1 KLF6 CCN1 MBD2 BOC TRAM1 PTGER4 CTDSP2 QSOX1 SUCLG2 EPS8 PHLDB2 CD44 LUZP1 EXTL2 ARHGEF40 TPM1 TOR1AIP1 CKAP4 PLAGL1 EXT1 PXDN MYL12A GNAI1 PLPP1 PEA15 DKK3 RGL1 DCAF6 SPRY1 COL3A1 PRRX1 KIF13A TFE3 COL11A1 ELAVL1 TNFRSF1A ARL1 NQO1 SEL1L3 PHLDA3 PHTF2 SEMA3C MBTPS1 CD63 SDCBP SRPX LPP CALU VIM SSR1 TENT5A TPM2 HOMER1 ADGRG6 ITGAV HSPB1 LASP1 RAP1A RAB31 GNG12 EHD2 BMP5 ROR1 MAGT1 PPT1 FAM3C FNDC3B COL1A1 OLFML2A MGP PDE3A LMNA APOE ARHGAP1 KANK2 CDH11 RCN1 SH3BGRL LITAF STAT1 NES CILP CCDC80 POGLUT3 CPS1 ROBO1 TMEM263 FUCA2 ERBIN ATP2B1 CFH ANXA2 ID1 TSC22D3 ITGB1 HEXB SYPL1 UGDH SEC14L1 NID2 CYFIP1 GNS FAM43A BTN3A2 GAS2 HSP90B1 NPC2 CBFB MEST VCL TNMD TJP1 IFITM2 TGFBR2 BAG3 CXCL12 FZD2 LIPA SNAP23 HLA-F GABRR1 MEOX1 FLNA GORAB MYDGF ELK4 CTNNA1 TM4SF1 CTSB CTSC GPC6 EMILIN1 PTN SDC2 FSTL1 RNH1 F2RL2 ARL4A SYNJ2 TSPAN4 HYOU1 ITPRIPL2 COL5A2 PRDX4 RECK KIRREL1 POSTN PRDX6 ATP10D DMD ANXA6 COL6A2 GRN SMAD3 GAS1 KDM5B PTBP1 IQGAP2 EEIG2 NFIA ACAP2 MANF JAK1 PPIB GALNT10 CALD1 F2R FAM120A COL27A1 PROM1 GDF15 ZCCHC24 LRRC17 PALLD ACTN1 MXRA5 FKBP14 NPTN LEPROT RGS10 PLEKHH2 SSR3 SPRED1 TNFRSF12A SPARCL1 PRCP MAML2 IGF2R SLC30A7 POLR2L SLC30A1 APP NID1 TSC22D2 LOXL2 LHFPL6 SLC38A2 COL6A1 HLA-B LAMC1 RAB13 MBNL1 EGFR DLC1 FZD1 A2M SDC4 KCNK2 KDELR2 EMP1 CD164 SIX1 SERPINH1 CLIC4 ITPR1 OLFML2B SIX4 DESI2 FN1 DUSP5 HNMT LHX8 LAPTM4A PYGL TRAM2 SYDE1 SURF4 TMEFF2 SLC35F5 SQSTM1 CREB3L2 HTRA1 SDF4 ARPC1B SKIL TMED9 PCSK5 PTPN14 DSE OLFML3 ARMCX2 SGK1 FIBIN ADGRE5 CFI LIX1L ACTA2 PTPRK ELF1 SLC16A4 AJUBA OSTC SPATA20 MYL12B SLC38A6 TMEM87B ERRFI1 HLA-A AMMECR1 HS3ST3A1 TRIL DNAJC10 PCOLCE2 MRC2 TCF7L2 RAB29 TNS1 LGALS1 IFITM3 TPBG PLSCR1 ATP2B4 DLX1 ACADVL TMBIM4 L3HYPDH FAM114A1 TRIM5 RGS3 TNC KDELR3 DDR2 EVA1A QKI FMOD RNFT1 NRP1 CMTM6 SCRG1 TGFB1I1 DNAJC1 WLS CMTM3 FGFR1 PLK2 STEAP1 THBS1 ZNF217 RBMS1 DUSP6 PAPSS2 CBLB YAP1 PLOD2 CRELD2 GSN PLOD3 SFT2D1 NFIC MMP2 B2M SVIL SSBP4 SHC1 CSRP1 ITM2B PCDH18 DLX2 CREG1 CRTAP HLX SCPEP1 TFPI ID3 ITGA10 MYADM OGFRL1 LIFR SOSTDC1 CNN3 PPIC SEPTIN10 IGFBP5 FBN1 KCTD12 CAPN6 ETS1 COL4A2 WNT5A LATS2 IGFBP6 WWTR1 RIT1 HSPA5 SEMA3F ATP1B1 CTSO RRBP1 SLC39A14 CAVIN1 SOX9 TMEM50A WIPI1 ASPH PDIA3 ITGA4 SERPINE2 RIN2 PTGFRN COL6A3 ANXA1 CETN2 HLA-C PIAS3 MYLIP FAT1 AEBP1 ATP6V0E1 EDEM1 FZD7 MAN2A1 TUBB6 RHOJ LRP10 LMAN1 S1PR3 ABRACL DDOST ZFP36L1 JCAD PDE7B TXNDC12 GJA1 CD59 PDIA6 NIBAN1 FLRT2 FBN2 PLSCR4 MEOX2 MOB1A MGAT2 PLS3 ITM2C EDNRA PON2 ANXA5 PDIA4 HIPK3 H2BC12 DUSP14 ANTXR1 LRRC8C UAP1 CYP26A1 ERLIN1 ADAM9 ELK3 KLF4 IL6ST BGN IL13RA1 FILIP1L RAP1B STK38L ADAM19 NOTCH2 IFI16 BNC2 DNAJC3 CRABP2 SPCS3 EGR1 CRISPLD1 PDLIM1
Column: 41698_2025_1090_MOESM2_ESM.xlsx-Gene_Signatures-Unnamed_14

Paper: PMC12441132
